Paper: PMC3948675
Gene lists read by software from the paper's tables and supplementary files (Rummagene). Names were converted to human gene symbols, whatever the organism studied; row order is not kept.

Column: pone.0090343.s005.xls-Sheet1-Mutated_DNA_Triplet_Code
Caption: with set samples of C080(Table 1). Then we surveyed the synonymous and non-synonymous SNVs (**Table S5**)  The information of whether the SNV is synonymous or nonsynonymous.(XLS)  Click here for additional data file
Genes (18): AGA, AGT, CAT, CGA, FBN2, GAA, GGCT, GLYAT, ITGA2B, MPG, PCYT1A, QPCT, SERPINA1, SFXN1, TBX1, TGM2, TSHZ1, UGT8
